Paper: PMC11206268
Gene lists read by software from the paper's tables and supplementary files (Rummagene). Names were converted to human gene symbols, whatever the organism studied; row order is not kept.

Column: molecules-29-02819.nxml-Table_1-S_N; molecules-29-02819.nxml-Table_2-S_N
Genes (10): ATP5PF, F10, F11, F12, F2, F3, F5, F7, F8, F9
